Paper: PMC6441895
Source: Rummagene, which extracts columns of genes from supplementary tables. Genes are given as human symbols even where the study used another organism, and not in the table's order.

Column: MOL2-13-959-s002.xlsx-Table_S1-Table_S1_Significant_differentially_expression_of_metabolic_genes_in_MEF_BRCA1_and_MEF_BRCA1_cell_lines
Caption: Table S1. Significant differentially expression of metabolic genes in MEF BRCA1▵/▵ and MEF BRCA1+/+ cell lines. Table S2. BRCA1 repressed metabolic pathways. Table S3. BRCA1 upregulated metabolic pathways. Table S4. Survival analysis of the potential ZBRK1 transcriptional repressed metabolic genes by BreastMark database. Table S5. The clinicopathological characteristics of 130 breast cancer samples. Table S6. The clinicopathological characteristics of 75 triple‐negative breast cancer samples. Table S7. Multivariate COX regression analysis for the identification of prognostic factors for overall survival in the GOT2 IHC BC TMA cohort. Table S8‐1. Multivariate COX regression analysis for the identification of prognostic factors for overall survival in the GOT2 IHC TNBC cohort. Table S8‐2. Multivariate COX regression analysis for the identification of prognostic factors for disease‐free survival in the GOT2 IHC TNBC cohort. Table S9. Correlations between the GOT2 mRNA level and drug activities. Table S10. Correlations between the ZBRK1 mRNA level and drug activities. Table S11. Correlations between the BRCA1 mRNA level and drug activities  Click here for additional data file
Genes (84): ABCG2, ACAT1, AGA, ALDOC, AQP1, AS3MT, ASIC1, ASRGL1, ATP10A, ATP1B1, ATP5MC1, ATP6V1B2, BCAT1, BCAT2, BST1, CERS4, CHST10, CLIC1, COQ6, CP, CYB561, CYBA, DDHD2, DHRS7, DLD, DOLPP1, DPYSL3, ECHDC3, ELOVL6, ENO3, ENPP2, EPHX1, FAAH, FUT8, G6PC3, GALT, GOT2, GSTO1, GSTT1, HEXA, HEXB, HSD17B4, KHK, LBR, LPL, MANBA, MAOA, MCCC1, MGST1, NAAA, NAGK, NAGLU, NME4, NPC1, NPR2, PAICS, PECR, PFKP, PGK1, PI4K2B, PIP5K1A, PLA2G12A, PLA2G7, PLPP1, PLPP2, PLPP3, PRDX4, PTGDS, PTGIS, PTGS1, QDPR, SLC12A1, SLC1A3, SLC25A17, SLC25A20, SLC25A5, SLC35F5, SLC37A2, SLC43A3, SLC7A2, SPHK1, TAP1, TAP2, UCP2

Column: MOL2-13-959-s002.xlsx-Table_S4-Supplementary_Table_S4_Suvival_analysis_of_the_potential_ZBRK1_transcriptial_repressed_metabolic_genes_by_BreastMark_database
Genes (21): ALDOC, BST1, DLD, FAAH, GOT2, GSTO1, GSTT1, HSD17B4, MCCC1, MGST1, NAGK, PAICS, PECR, PGK1, PI4K2B, PIP5K1A, PLA2G12A, PTGDS, PTGS1, QDPR, SPHK1

Column: MOL2-13-959-s002.xlsx-Table_S4-Unnamed_1
Genes (19): ALDOC, BST1, DLD, FAAH, GOT2, GSTO1, GSTT1, HSD17B4, MCCC1, MGST1, NAGK, PAICS, PECR, PGK1, PLA2G12A, PTGDS, PTGS1, QDPR, SPHK1
